Gene lists read by software from the paper's tables and supplementary files (Rummagene). Names were converted to human gene symbols, whatever the organism studied; row order is not kept.

Genes (10): F3, F5, ATP5PF, F2, F7, F9, F8, F10, F11, F12
Column: HUMU-39-729-s002.docx-4-Family_ID
Caption: rate of 12.4% (range 6.3%–16.0%) in carriers and 2.4% (range 1.8%–3.4%) in controls (Supp. **Figure S1**)  Supporting Information  Click here for additional data file

Paper: PMC5947288
